Paper: PMC12620432
Gene lists read by software from the paper's tables and supplementary files (Rummagene). Names were converted to human gene symbols, whatever the organism studied; row order is not kept.

Column: fimmu-16-1663423.nxml-Table_5-RNA-modifying_proteins
Genes (5): NSUN3, NSUN4, NSUN5, NSUN6, TRDMT1

Column: fimmu-16-1663423.nxml-Table_5-Mechanism_target_signaling_pathway
Genes (7): CDC42, DDB1, METTL1, METTL3, NDRG1, NME1, TNFSF10
